Paper: PMC6739313
Source: Rummagene, which extracts columns of genes from supplementary tables. Genes are given as human symbols even where the study used another organism, and not in the table's order.

Column: 41419_2019_1873_MOESM4_ESM.docx-0-TargetScan7_2_miR-133a-3p_predicted_targets
Caption: 605 putative target genes were identified by using miRNA Target Searcher (http://www.targetscan.org/) (Supplementary Table **1**)  Supplementary Table 1
Genes (601): AAK1, ABCC1, ABCD2, ABL2, ACAT2, ACTR1A, ADAMTS5, ADARB2, ADCY5, ADCY6, ADCYAP1, ADGRL1, ADRA2B, AFAP1, AGRP, AIF1L, AK2, AKAP9, ALDH5A1, AMD1, ANAPC1, ANK2, ANKRD28, ANKRD44, ANKRD46, ANKRD52, AOX1, AP1B1, AP2M1, AQP1, ARFIP2, ARHGAP12, ARHGAP24, ARHGAP39, ARHGAP9, ARHGDIA, ARL3, ARPC5, ARRB1, ARX, ASH1L, ATOX1, ATP2A2, ATP6AP2, ATRX, B3GALNT1, B3GNT9, BAMBI, BAZ2A, BBOF1, BCL2L1, BCORL1, BHLHE41, BICC1, BMAL2, BNC2, BNIP3L, BTBD10, C12orf43, C1QL1, C2orf69, CACUL1, CALM1, CAMK1D, CAP1, CAPN5, CCDC144A, CCDC30, CCN2, CCNT1, CD47, CDCA8, CDIP1, CDK5R1, CDK8, CDYL2, CELF1, CELF5, CELF6, CEP128, CEP85L, CERS2, CETN3, CGGBP1, CHD2, CHD3, CILK1, CKAP4, CLCN6, CLTA, CMPK1, CMTM6, CNKSR2, CNNM2, CNNM4, CNOT1, COL1A1, COL25A1, CORO1C, CPLX2, CREB5, CRK, CSNK1G3, CSRNP1, CSTF2, CTBP2, CTSV, CUL4B, CYLD, CYRIA, DAPK2, DBNL, DCBLD1, DCLRE1A, DCP1A, DCUN1D4, DDX3X, DDX3Y, DESI1, DIAPH2, DLG2, DLGAP3, DMXL1, DNAAF9, DNAJB1, DNAJC3, DOLPP1, DOT1L, DSN1, DSTYK, DUSP1, DUSP7, DYNC1LI2, E2F7, EEF1A1, EEF1AKMT3, EEIG2, EFNA4, EIF4A1, ELAVL1, ELF2, ELF3, ELFN1, ELMO1, ELP5, EMP2, ENC1, ENPP5, ENPP6, ENTPD7, EPHA7, EPHB4, EPOP, EPS15, ERMP1, ESRRG, ESYT1, ESYT2, ETF1, EXD2, EYA1, EYA4, FAM117B, FAM13A, FAM193B, FAM199X, FAM43B, FARP1, FBN1, FBN2, FBXL19, FBXL2, FBXW11, FGF1, FGFR1, FHIP2A, FLVCR1, FOSL2, FOXC1, FOXG1, FOXK2, FOXL2, FOXN3, FOXP1, FOXP2, FOXP4, FRS2, FSCN1, FST, FTL, GABBR2, GABPB2, GALNT16, GARNL3, GBA2, GCH1, GCLC, GDI1, GDI2, GDNF, GIGYF1, GMEB1, GNB4, GPM6A, GPR173, GRM5, GRM7, GXYLT1, GZF1, HAPLN1, HECW1, HIC2, HIVEP2, HLTF, HMGXB3, HOXA9, HOXB5, HOXD1, HS2ST1, HS3ST5, HSPA13, ID4, IDH1, IFIT2, IL6ST, IMPG1, INSR, ISCA2, ITPRIPL2, JAZF1, JDP2, KCNA6, KCND3, KCNJ12, KCNK7, KCTD16, KCTD20, KDM2A, KIAA0232, KIAA1549, KIF21A, KIF3C, KIRREL1, KLF7, KLHDC10, KLHL11, KLHL2, KLHL42, KLHL9, KMT2C, KPNA6, LAMB3, LASP1, LDLRAP1, LDOC1, LEPROTL1, LETMD1, LGALS8, LHFPL6, LHX5, LHX9, LIN28B, LIN7A, LIN7C, LOXL4, LPGAT1, LPIN2, LRRC2, LRRC7, LTBP1, LUZP1, LZTS2, LZTS3, MACO1, MAFG, MAML3, MAN1A2, MAP3K2, MAP3K3, MAP7, MARF1, MCL1, MECOM, MECP2, MED12L, MED8, MEIS1, MEIS2, MFSD6, MIER3, MIGA1, MLLT3, MLXIP, MMGT1, MMP14, MPPED1, MRFAP1, MRGBP, MRTFB, MSN, MTCL2, MTCL3, MTMR4, MTX3, MYH9, MYO9B, NAA40, NCAM2, NCKAP5L, NDRG1, NEBL, NELFA, NELL2, NFAT5, NFIA, NFIB, NFYA, NHSL3, NIPA1, NIPA2, NMT1, NR6A1, NRG3, NRIP3, NTNG1, NUP153, NUP160, NUS1, ORAI2, ORC4, OTUD4, OTUD7B, PANK3, PAOX, PARD6G, PARVA, PAWR, PAX7, PCDH1, PCDH17, PCSK5, PCSK6, PDE10A, PDE1C, PDE7A, PDIK1L, PDK3, PEAK1, PEX5L, PFAS, PFKFB3, PFN2, PHTF2, PIK3C2A, PIP4K2B, PITPNB, PITPNM2, PITPNM3, PLCL2, PLEKHA8, PML, POLH, POU4F1, POU6F2, PPFIA2, PPFIA3, PPM1H, PPP1R9B, PPP2CA, PPP2CB, PPP2R2D, PPP2R5E, PPP6R3, PRDM1, PRDM16, PRDM6, PRELID3B, PREX1, PRMT6, PROX1, PSD3, PSEN1, PTBP1, PTBP2, PTBP3, PTMA, PTPA, PTPN22, PTPRD, PTPRK, PTPRT, PTPRZ1, PURB, QKI, RAB11FIP4, RAB30, RAB5C, RAP2C, RAPH1, RARB, RAVER1, RB1CC1, RBM23, RBMS1, RBMX, RBMXL1, RBPJ, RCE1, RFC1, RFFL, RFX3, RFX6, RHOA, RIC1, RIMS1, RLN2, RPAP2, RPL17-C18orf32, RRP15, RTN4RL1, RUNX1T1, RWDD2A, SACM1L, SAMD5, SCN1A, SCN2B, SCOC, SEC61B, SEPHS2, SESN1, SESN3, SETD6, SF3B1, SF3B4, SFMBT2, SFT2D3, SFXN2, SFXN5, SGK1, SGMS2, SGPP1, SGSM1, SGTB, SH3GL2, SH3PXD2B, SHISA5, SIMC1, SIX5, SLC25A36, SLC25A39, SLC25A51, SLC30A3, SLC30A5, SLC30A7, SLC33A1, SLC35F5, SLC39A1, SLC41A1, SLC4A1, SLC4A8, SLC50A1, SLC6A6, SLC7A2, SLC7A8, SLC8A1, SLC8A2, SMARCA2, SMARCD1, SMC2, SMIM14, SMPD4, SNRK, SNX15, SNX30, SOBP, SOCS2, SP1, SP3, SPRN, SPRY4, SPTBN1, SPTLC2, SPTSSA, SPTY2D1, SRGAP3, SRPK1, SRSF10, ST8SIA3, STARD13, STIMATE, STOM, STX5, STXBP6, SUMO1, SUPT16H, SV2A, SVOP, SYAP1, SYNPO2L, SYNRG, SYT1, SYT2, SYT9, TAFA5, TAGLN2, TASOR, TBL1X, TCF7, TEAD1, TENM1, TENT4B, TENT5A, TENT5C, TET3, TFE3, TG, TGFB2, TGFBR1, TGOLN2, THNSL1, THRAP3, THUMPD3, TIMM17A, TK2, TM9SF3, TMEM121B, TMEM158, TMEM167A, TMEM170B, TMEM200B, TMEM33, TNFRSF10B, TNIK, TNRC6B, TOB2, TOR2A, TPD52, TRAF3, TRAF3IP2, TRAM2, TSPAN18, TTC31, TTPAL, TXLNA, UBE2Q1, UBE2Z, UBFD1, UBXN7, UCK2, UNC13A, UNC80, UNKL, USH1G, USP32, USP6, VAMP2, VAPB, VAT1, VEGFC, VIRMA, VKORC1, VPS13B, VPS4B, VPS54, VTI1B, WASF2, WDR59, WDTC1, WIPF2, WNT4, WTAP, XPO1, XPO4, XXYLT1, YES1, YPEL2, ZBTB10, ZBTB14, ZBTB16, ZBTB20, ZBTB35, ZBTB38, ZBTB4, ZBTB7B, ZC3H11A, ZC3H7A, ZC3HAV1, ZHX1, ZHX3, ZNF217, ZNF280C, ZNF322, ZNF354A, ZNF354B, ZNF362, ZNF385A, ZNF395, ZNF436, ZNF664, ZNF740, ZNRF3
